Paper: PMC4103841
Gene lists read by software from the paper's tables and supplementary files (Rummagene). Names were converted to human gene symbols, whatever the organism studied; row order is not kept.

Column: pone.0102372.pdf-11-other
Genes (5): CYP2C9, GSTP1, XK, CYP1A1, CYP2E1

Column: pone.0102372.pdf-13-Unnamed_8
Genes (5): XK, CYP2E1, MPO, GSTP1, CYP1A1
